Paper: PMC10977463
Gene lists read by software from the paper's tables and supplementary files (Rummagene). Names were converted to human gene symbols, whatever the organism studied; row order is not kept.

Column: adr-8-adr230146-s001.pdf-1-Gene
Genes (6): ABCA1, APBA2, ADAM17, ADAM9, APBA1, ADAM10

Column: adr-8-adr230146-s001.pdf-2-APBA3
Genes (10): APBB3, APLP1, APOE, APBB2, APP, APH1B, APLP2, BACE1, APH1A, APBB1

Column: adr-8-adr230146-s001.pdf-3-Unnamed_1
Genes (9): SLC18A3, BACE2, CHRM3, CASP6, CAPN1, CASP3, CDK5, CDK5R1, CHRM1

Column: adr-8-adr230146-s001.pdf-4-CHRNA4
Genes (8): CSNK1A1, GJB1, GLS, CTSB, CTSD, BPTF, CTSG, CTSC

Column: adr-8-adr230146-s001.pdf-5-Unnamed_1
Genes (8): IDE, GRIN2B, GSK3B, IFNG, IL1A, HSD17B10, GRIN2A, GRIN2D

Column: adr-8-adr230146-s001.pdf-6-IL1B
Genes (7): MAPK1, MAPT, MAPK3, INSR, LRP1, IL6, LRPAP1

Column: adr-8-adr230146-s001.pdf-7-Unnamed_1
Genes (7): PRKACB, NCSTN, PPP2CA, MME, PDE8B, PSENEN, PLD1

Column: adr-8-adr230146-s001.pdf-8-PRKCA
Genes (7): PSEN1, PRKCB, PKN1, SNCA, PRKCE, PSEN2, PRKCG

Column: adr-8-adr230146-s001.pdf-9-NAE1
Genes (5): CYP46A1, BCHE, CAPNS1, CHRNA7, CSNK1D
